Paper: PMC6904894
Source: Rummagene, which extracts columns of genes from supplementary tables. Genes are given as human symbols even where the study used another organism, and not in the table's order.

Column: v1.xml-Table_1-ER_Protein
Genes (6): OSBPL5, PTPN1, S100A11, TMCC1, VAPA, VPS13C
